Paper: PMC5780137
Source: Rummagene, which extracts columns of genes from supplementary tables. Genes are given as human symbols even where the study used another organism, and not in the table's order.

Column: mmr-17-01-0273.nxml--Gene
Caption: were used in this analysis. Detailed information about the 9 genes are listed in **Table IV**  Detailed information of the 9 selected DEGs, including expression level (reads), FC and P-values acquired via RNA sequencing assaySNAP25CXCL5CXCL1HTR7IGFBP2NCAM1SERPINB7SCN9AEMX2
Genes (10): EMX2, CXCL1, HTR7, CXCL5, ABCA4, NCAM1, GAPDH, SNAP25, SERPINB7, IGFBP2

Column: mmr-17-01-0273.nxml--Gene_ID
Genes (9): EMX2, SERPINB7, CXCL5, HTR7, SNAP25, SCN9A, IGFBP2, CXCL1, NCAM1
